Source: Rummagene, which extracts columns of genes from supplementary tables. Genes are given as human symbols even where the study used another organism, and not in the table's order.

Genes (6): MMP7, MMP8, MMP13, MMP2, MMP3, MMP9
Column: v1.xml-Table_3-Unnamed_0

Paper: PMC3100188
